Paper: PMC13735604
Source: Rummagene, which extracts columns of genes from supplementary tables. Genes are given as human symbols even where the study used another organism, and not in the table's order.

Column: Table1.xlsx-Exploratory_genes-gene
Genes (59): TMIGD2, H1-5, MZB1, GTSE1, DDX11, CCDC71L, CMTM8, NSD2, H3C3, SNX27, MYO1D, PDZD8, RPS26, WIPI1, KCNA3, BASP1, H1-4, PI4K2A, LYZ, RFXAP, H2AC14, STRN3, PAXBP1, XPR1, MRTFB, KIF5C, SIRAL2, PAQR3, EOMES, MLYCD, SCCPDH, PDK1, H3C2, TRIB1, H2BC18, DEAF1, H2AC11, HOXB4, FNDC3B, H2AC16, KLRB1, PLCL1, CD9, DENND6A, GFI1, XBP1, MKI67, CHI3L2, KIR2DL4, DERL3, H2AC21, DENND6B, H2AC13, CDKN2A, CEBPD, CEP15, H2AC12, MYBL2, RPL41

Column: Table1.xlsx-Model_genes_detected_in_T-cell-gene
Genes (7): RPS4X, CXCR6, RPS5, CXCR4, RGS1, RPS18, TMSB4X
